Paper: PMC12405659
Gene lists read by software from the paper's tables and supplementary files (Rummagene). Names were converted to human gene symbols, whatever the organism studied; row order is not kept.

Column: CTM2-15-e70437-s001.xlsx-Supplementary_Table_3-rRNA_processing_proteins
Genes (43): BMS1, BOP1, BYSL, DCAF13, DDX21, DDX27, DDX47, DDX52, DKC1, EBNA1BP2, FBL, FCF1, HEATR1, IMP3, KRR1, MPHOSPH10, MRTO4, NOL11, NOLC1, NOP14, NOP56, NOP58, PDCD11, PES1, RCL1, RPL19, RPL30, RPL34, RPL36A, RPS25, RRP15, RRP9, SNU13, TBL3, TSR1, UTP14A, UTP20, UTP25, UTP4, UTP6, WDR12, WDR3, WDR75

Column: CTM2-15-e70437-s001.xlsx-Supplementary_Table_3-ribosome_biogenesis
Genes (27): BMS1, BOP1, BRIX1, BYSL, DCAF13, DDX27, DKC1, EBNA1BP2, FCF1, FTSJ3, GTPBP4, HEATR1, IMP3, KRR1, MPHOSPH10, MRTO4, NOP10, NOP14, NOP56, NOP58, PES1, RCL1, RRS1, SDAD1, TSR1, UTP14A, WDR12

Column: CTM2-15-e70437-s001.xlsx-Supplementary_Table_5-BioGrid-interaction_protein_with_MYC
Genes (1980): A2ML1, AAAS, AAK1, AAR2, AARS1, AARSD1, AASS, AATF, ABCA2, ABCD3, ABCE1, ABCF1, ABCF2, ABCF3, ABHD14B, ACAA2, ACACA, ACAT1, ACAT2, ACIN1, ACLY, ACO2, ACOT7, ACOT8, ACP1, ACSL1, ACSL3, ACSL4, ACTB, ACTC1, ACTG1, ACTL6A, ACTL8, ACTN1, ACTN4, ACTR1A, ACTR1B, ACTR3, ADAR, ADIPOR1, ADNP, ADNP2, ADPRS, ADSL, ADSS2, AFAP1, AFDN, AFG3L2, AGO2, AGPS, AGRN, AHCTF1, AHCY, AHCYL1, AHNAK, AHNAK2, AIFM1, AIFM2, AIMP2, AKAP10, AKAP13, AKAP6, AKAP8, AKAP8L, AKT1, ALDH18A1, ALDH1B1, ALDH7A1, ALDH9A1, ALDOA, ALKBH1, ALOX12B, ALPK1, ALYREF, AMBRA1, ANGPTL4, ANKFY1, ANKHD1, ANKIB1, ANKRD17, ANKRD27, ANKRD28, ANKRD52, ANLN, ANP32A, ANP32B, ANXA1, ANXA2, ANXA5, AP1G1, AP1G2, AP1M1, AP2A1, AP2A2, AP2B1, AP2M1, AP2S1, AP3D1, AP3S1, APOBEC3C, APP, AQR, ARAF, ARAP3, ARCN1, ARF4, ARFGEF2, ARG1, ARHGAP23, ARHGDIA, ARHGEF1, ARHGEF2, ARHGEF40, ARID1A, ARID1B, ARID3B, ARL1, ARMCX1, ARNT, ARPC1B, ARPC4, ARRB2, ARVCF, ASAP1, ASCC3, ASF1A, ASNS, ASPH, ASPM, ASS1, ATAD2, ATAD3A, ATF3, ATG4B, ATG5, ATIC, ATL3, ATP2A2, ATP2B1, ATP5F1A, ATP5F1B, ATP5F1C, ATP5F1D, ATP5MF, ATXN10, ATXN7, AUP1, AURKA, AURKB, AXIN1, AZGP1, B4GALT7, BACC1, BAG2, BAG3, BAG6, BAZ1A, BAZ1B, BAZ2A, BBX, BCAS2, BCL2, BCOR, BCORL1, BCR, BIN1, BIRC6, BLM, BLMH, BLVRA, BMPR1A, BMS1, BNIP2, BOK, BOP1, BRCA1, BRD2, BRD3, BRD4, BRD8, BRPF1, BTK, BTRC, BUB3, BUD23, BYSL, C11orf98, C19orf47, C1QBP, C1orf35, C5orf24, CACTIN, CAD, CALM1, CAMK1G, CAMK2D, CAMK2G, CAND1, CAP1, CAPN1, CAPN2, CAPRIN1, CAPZA1, CAPZA2, CAPZB, CARM1, CASP14, CASP8, CAT, CAVIN1, CAVIN3, CBFB, CBLC, CBR1, CBX1, CBX3, CCAR1, CCAR2, CCDC174, CCDC22, CCDC47, CCDC86, CCDC93, CCN1, CCNE1, CCNH, CCNK, CCNT1, CCT2, CCT3, CCT4, CCT5, CCT6A, CCT6B, CCT7, CCT8, CD6, CDC20, CDC27, CDC37, CDC40, CDC45, CDC5L, CDC6, CDC73, CDCA2, CDCA7L, CDH5, CDK1, CDK11A, CDK12, CDK16, CDK2, CDK4, CDK6, CDK8, CDK9, CDKN1B, CDKN2A, CDKN2B, CDKN2C, CDR2, CDSN, CDYL, CEBPA, CEBPB, CEBPZ, CECR2, CENPC, CENPF, CENPO, CEP57, CEPT1, CFL1, CGAS, CHAF1B, CHAMP1, CHCHD3, CHCHD6, CHD1, CHD1L, CHD2, CHD4, CHD7, CHD8, CHD9, CHTF18, CHTOP, CHUK, CIAO1, CIP2A, CKAP4, CKAP5, CKB, CLIC1, CLIC4, CLPX, CLSPN, CLTC, CLTCL1, CMAS, CMSS1, CNMD, CNP, COL8A1, COLGALT1, COMMD3, COMMD4, COMT, COPA, COPB1, COPB2, COPG1, COPG2, COPS3, CORO1B, CORO1C, CORO7, COTL1, CPA4, CPNE3, CPS1, CPSF1, CPSF3, CPSF4, CRADD, CREBBP, CRNKL1, CS, CSDE1, CSE1L, CSNK1E, CSNK2A1, CSNK2B, CSTA, CSTF1, CTBP2, CTNNB1, CTNNBL1, CTNND1, CTPS1, CTR9, CTSD, CUL1, CUL4A, CXXC1, CYC1, CYFIP1, DACH1, DARS1, DBNL, DCAF1, DCAF13, DCAF7, DCAF8, DCD, DCK, DCP1A, DCTN1, DCTN4, DDB1, DDB2, DDOST, DDX1, DDX10, DDX17, DDX18, DDX19A, DDX20, DDX21, DDX23, DDX24, DDX27, DDX39A, DDX39B, DDX41, DDX43, DDX47, DDX49, DDX5, DDX50, DDX51, DDX52, DDX54, DDX56, DDX6, DDX60L, DECR1, DENND4A, DGKD, DHRS2, DHX15, DHX16, DHX29, DHX30, DHX33, DHX34, DHX36, DHX37, DHX38, DHX40, DHX57, DHX9, DIAPH1, DIDO1, DIMT1, DIS3, DIS3L2, DKC1, DLAT, DLGAP5, DLST, DMAP1, DNAJA1, DNAJA2, DNAJA3, DNAJB11, DNAJB12, DNAJB6, DNAJC13, DNMT1, DNMT3A, DNTT, DNTTIP2, DOCK10, DPF2, DPM1, DPYSL2, DSC1, DSC3, DSG1, DSP, DST, DSTN, DUS3L, DYNC1H1, DYNC1I2, DYNC1LI1, E2F1, E2F3, E2F6, EBNA1BP2, ECH1, ECM1, ECSIT, ECT2, EEF1B2, EEF1D, EEF1G, EEF2, EFNA5, EFNB1, EFTUD2, EHD1, EHD4, EIF2A, EIF2AK2, EIF2B3, EIF2B4, EIF2B5, EIF2D, EIF2S1, EIF2S2, EIF3A, EIF3B, EIF3D, EIF3E, EIF3F, EIF3I, EIF3L, EIF3M, EIF4A1, EIF4A3, EIF4ENIF1, EIF4G1, EIF4G2, EIF4H, EIF5B, EIF6, ELAC2, ELAVL1, ELF1, ELF2, ELF3, ELOA, ELOB, ELP1, ELP3, EMD, EML4, EMSY, ENO1, ENY2, EP300, EP400, EPB41L2, EPB41L3, EPB41L5, EPC1, EPC2, EPHA2, EPRS1, ERAL1, ERBB2, ERBIN, ERC1, ERCC2, ERCC3, ERCC6, ERH, ERI1, ERLIN1, ERN1, ERP29, ESF1, ESR1, ESS2, ESYT1, ETFA, ETV3, EVI5, EXOC1, EXOC2, EXOC3, EXOC4, EXOSC10, EXOSC3, EYA1, EZH2, FABP5, FAF2, FAM120A, FAM120B, FAM131C, FAM32A, FANCD2, FANCI, FAR1, FARSB, FASN, FASTKD2, FAU, FBL, FBRS, FBRSL1, FBXL16, FBXL18, FBXO22, FBXO5, FBXO8, FBXW7, FBXW8, FCRL5, FDPS, FEN1, FERMT1, FERMT2, FGF11, FGFR4, FHL2, FHOD1, FIP1L1, FLII, FLNA, FLNB, FLNC, FLYWCH2, FN1, FNDC3B, FOSL1, FOXK2, FOXM1, FOXO3, FOXO6, FOXP1, FOXR1, FOXR2, FSCN1, FTSJ3, FUBP1, FUBP3, FUS, FXR1, FZR1, G3BP1, G6PD, GABPA, GALK1, GALR3, GANAB, GAPDH, GART, GATAD2A, GATAD2B, GCDH, GCHFR, GCN1, GEMIN4, GEMIN5, GFPT1, GGCT, GINS3, GLI1, GLIS1, GLIS2, GLS, GLYR1, GMNN, GMPPB, GMPS, GNAI2, GNB2, GNE, GNL2, GNL3, GNL3L, GNPNAT1, GNRHR, GOLGA4, GOT2, GPATCH4, GPC1, GPI, GPX2, GPX8, GRHPR, GRK1, GRK3, GRM1, GRSF1, GRWD1, GSDMA, GSE1, GSK3A, GSK3B, GSPT1, GSTP1, GSTZ1, GTF2A1, GTF2F1, GTF2F2, GTF2H1, GTF2H4, GTF2I, GTF3C1, GTF3C2, GTF3C3, GTF3C4, GTF3C5, GTPBP4, GTSE1, GUF1, H1-0, H1-1, H1-10, H1-2, H1-5, H2BC12L, H2BC13, H3-3A, H3-4, H3-7, H4C1, HACD3, HACL2, HADHA, HADHB, HASPIN, HAUS7, HBP1, HBS1L, HCFC1, HCK, HDAC1, HDAC2, HDAC3, HDAC5, HDAC6, HDLBP, HEATR1, HECTD3, HELLS, HELZ, HERC2, HGF, HIF1A, HIGD1A, HIP1R, HIRA, HK1, HK2, HLTF, HMGA1, HMGA2, HMGN2, HNRNPA0, HNRNPA1, HNRNPA2B1, HNRNPA3, HNRNPAB, HNRNPC, HNRNPD, HNRNPDL, HNRNPF, HNRNPH1, HNRNPH2, HNRNPH3, HNRNPK, HNRNPL, HNRNPM, HNRNPR, HNRNPU, HNRNPUL1, HNRNPUL2, HPS1, HSD17B4, HSP90AA1, HSP90AB1, HSP90B1, HSPA1A, HSPA1L, HSPA4, HSPA5, HSPA6, HSPA8, HSPA9, HSPB1, HSPB8, HSPD1, HSPH1, HUWE1, IARS1, IDH3A, IDH3B, IDH3G, IFI16, IFNL3, IGF2BP1, IGF2BP2, IGF2BP3, IGF2R, IK, IKBKG, IL18, IL36G, ILF2, ILF3, ILK, IMMT, IMPA2, IMPDH2, INCENP, INF2, ING3, ING4, INTS11, IPO13, IPO4, IPO5, IPO7, IPO9, IQGAP1, IQGAP2, IQGAP3, IQSEC1, IRAK1, IRF2BP2, IRS2, IRS4, ISOC1, ITCH, ITGB5, JMJD1C, JUN, JUP, KANSL1, KARS1, KAT2A, KAT2B, KAT5, KAT7, KCTD2, KDELR2, KDM1A, KDM2A, KDM2B, KDM3A, KDM3B, KDM5B, KHSRP, KIDINS220, KIF11, KIF18A, KIF18B, KIF20A, KIF20B, KIF21A, KIF23, KIF2A, KIF2C, KIF4A, KIF5B, KIN, KLF2, KMT2A, KMT2B, KNDC1, KNL1, KPNA1, KPNA2, KPNA3, KPNA4, KPNB1, KRR1, KRT18, KRT2, KRT6B, KTN1, L3MBTL2, L3MBTL3, LANCL1, LARP4, LARS1, LAS1L, LASP1, LATS1, LATS2, LBR, LDHA, LDHB, LDOC1, LENG8, LGALS1, LGALS7, LIG3, LIMK2, LIN37, LIN52, LIN54, LIN9, LLGL1, LMNA, LMNB1, LMNB2, LMTK3, LONP1, LRIF1, LRPPRC, LRRC40, LRRC47, LRRC59, LRSAM1, LRWD1, LSG1, LTF, LTN1, LTV1, LUZP1, LYAR, LYZ, MACF1, MACROH2A1, MACROH2A2, MAFK, MAGEA1, MAGEA4, MAGED1, MAGED2, MAML1, MAP1B, MAP2K1, MAP2K3, MAP2K5, MAP2K7, MAP3K13, MAP3K20, MAP4, MAP4K3, MAP4K5, MAP7D1, MAPK1, MAPK14, MAPK3, MAPK8, MAPRE2, MAT2A, MATK, MATR3, MAX, MBD1, MBD3, MBD4, MBIP, MBOAT7, MBTD1, MCAT, MCCC1, MCCC2, MCL1, MCM10, MCM2, MCM3, MCM3AP, MCM4, MCM5, MCM6, MCM7, MCU, MDC1, MDM2, MDN1, MED1, MED12, MED16, MED27, MED30, MEF2C, MELK, MEMO1, MEN1, MET, METAP2, METTL13, METTL3, MFAP1, MGA, MIB1, MICAL2, MICALL2, MIDEAS, MIF, MIPEP, MIS18BP1, MKI67, MKLN1, MKRN2, MLH1, MLH3, MMP14, MMS19, MNAT1, MNT, MOGS, MORF4L1, MOS, MOV10, MPG, MPO, MPRIP, MRE11, MRPL14, MRPL22, MRPL49, MRPL53, MRPL58, MRPS15, MRPS22, MRPS23, MRPS28, MRPS34, MRPS7, MRTO4, MSH2, MSH3, MSH6, MSN, MT-CO2, MTA1, MTA2, MTHFD1, MTHFD1L, MTHFS, MTPAP, MTREX, MUC19, MVP, MXD1, MXD4, MXI1, MYBBP1A, MYBL2, MYC, MYCBP, MYCBP2, MYCN, MYEF2, MYH10, MYH14, MYH9, MYLK, MYLK3, MYO19, MYO1B, MYO1C, MYO3B, MYO5A, MYO5C, MYO6, MYO9A, MYO9B, MZT2B, N4BP1, NAA15, NAA35, NAA50, NABP2, NACA, NAMPT, NANS, NAP1L1, NARS1, NAT10, NCAPD2, NCAPG, NCAPG2, NCAPH, NCBP2, NCCRP1, NCKAP1, NCOA3, NCOR1, NCOR2, NDRG1, NDUFA5, NDUFA8, NDUFA9, NDUFAF3, NDUFB10, NDUFB4, NDUFS1, NDUFS2, NDUFS3, NECAB3, NEIL1, NEK11, NEK2, NEK7, NEK9, NELFA, NES, NEXN, NF1, NF2, NFE2L1, NFE2L2, NFIC, NFKB1, NFKB2, NFRKB, NFXL1, NFYB, NFYC, NGDN, NHP2, NIFK, NIPBL, NIPSNAP1, NKRF, NLE1, NLRX1, NMD3, NME1, NME7, NMI, NOB1, NOC2L, NOC3L, NOL10, NOL11, NOL6, NOL9, NOLC1, NOMO2, NONO, NOP14, NOP2, NOP53, NOP56, NOP58, NOTCH3, NPAT, NPEPPS, NPM1, NPM3, NQO2, NR1H3, NR2C1, NRXN3, NSA2, NSD3, NSFL1C, NSUN2, NSUN5, NT5DC1, NTRK1, NUCB1, NUCLEOLIN, NUMA1, NUP107, NUP133, NUP153, NUP155, NUP160, NUP205, NUP214, NUP50, NUP93, NVL, NXF1, OAS3, OAT, OAZ1, OAZ2, OCRL, OGA, OGT, OPA1, ORC1, OXCT1, P3H1, P4HA1, P4HB, PA2G4, PABPC1, PABPN1, PACSIN1, PAF1, PAFAH1B1, PAICS, PAK2, PAK6, PALLD, PAPSS2, PARD3, PARK7, PARP1, PARP10, PARP12, PBK, PCBD1, PCBP1, PCGF1, PCGF6, PCID2, PCK2, PCMT1, PCNA, PCNP, PDCD11, PDCD2, PDCD6, PDCD6IP, PDE12, PDGFRA, PDHA1, PDHB, PDIA3, PDIA6, PDK1, PDLIM7, PDS5A, PDS5B, PDZD2, PELO, PES1, PFAS, PFDN5, PFKL, PFKM, PFKP, PFN1, PGAM5, PGD, PGK1, PGP, PHB1, PHB2, PHF21A, PHF6, PHF8, PHGDH, PHIP, PHKG2, PHLDB1, PHLDB2, PHLDB3, PI4KA, PI4KB, PIAS2, PIK3C2A, PIK3CA, PIK3R4, PIM1, PIN1, PIP, PIP4K2A, PIP4K2C, PKM, PKN1, PKN2, PKP1, PKP2, PKP4, PLAA, PLAU, PLCD3, PLCG1, PLCG2, PLEC, PLEK2, PLEKHA5, PLEKHG3, PLEKHG4, PLIN3, PLK1, PLOD1, PLOD3, PLRG1, PML, PMM2, PMPCB, PNN, PNO1, PNP, PNPLA6, POGZ, POLA1, POLD1, POLD2, POLD3, POLDIP3, POLE, POLH, POLR1A, POLR1B, POLR1C, POLR1D, POLR1E, POLR1F, POLR1G, POLR2A, POLR2B, POLR2C, POLR2E, POLR2H, POLR2I, POLR3A, POLR3B, POLR3C, POLRMT, POP1, POU5F1, PPA1, PPIA, PPIB, PPIH, PPIL2, PPIL3, PPIL4, PPM1F, PPP1CA, PPP1CB, PPP1CC, PPP1R37, PPP2CA, PPP2R1A, PPP2R5A, PPP3CB, PPP6C, PPT1, PRC1, PRDX1, PRDX2, PRIM2, PRKCA, PRKCD, PRKDC, PRKRA, PRMT1, PRMT3, PRPF19, PRPF3, PRPF31, PRPF38A, PRPF4, PRPF6, PRPF8, PRR11, PRR14L, PSKH2, PSMA1, PSMA2, PSMA3, PSMA4, PSMA5, PSMA6, PSMA7, PSMB1, PSMB2, PSMB3, PSMB4, PSMB5, PSMB6, PSMC1, PSMC2, PSMC3, PSMC3IP, PSMC4, PSMC5, PSMC6, PSMD1, PSMD11, PSMD13, PSMD2, PSMD3, PSMD4, PSMD5, PSMD7, PSME3, PSME4, PTBP1, PTCD3, PTEN, PTGES2, PTK2, PTP4A2, PTPN12, PTPN14, PTPN23, PTPN9, PUM1, PUM3, PWP2, PYCR1, PYCR2, PYCR3, PYGB, PYGL, QNG1, QPCTL, RAB11FIP5, RAB13, RAB34, RAB3GAP1, RAB7A, RACGAP1, RACK1, RAD21, RAD50, RAF1, RAI14, RALY, RAN, RANBP1, RANBP2, RANBP9, RANGAP1, RARS1, RASA2, RASA3, RASAL2, RASGRF1, RASSF1, RASSF7, RAVER1, RB1, RBBP4, RBL1, RBM14, RBM15, RBM19, RBM22, RBM27, RBM28, RBM34, RBM39, RBM7, RBM8A, RBMS2, RBMX, RBPJ, RCC1, RCL1, RCN1, RCOR1, RCOR3, RDH11, RECQL, RECQL4, RECQL5, RELA, REV1, REXO4, RFC1, RFC2, RFC3, RFC4, RFC5, RHOBTB1, RHOG, RHOT2, RIC8A, RICTOR, RIF1, RIGI, RIMS2, RIN1, RIN3, RING1, RIOK2, RIOK3, RIOX1, RIOX2, RLF, RLIM, RNF115, RNF130, RNF169, RNF2, RNF20, RNF31, RNF4, RNF40, RNF8, RNGTT, RNH1, RNPS1, ROBO2, RPA1, RPAP3, RPF2, RPL10A, RPL11, RPL12, RPL13, RPL13A, RPL14, RPL15, RPL17, RPL18, RPL18A, RPL19, RPL21, RPL22, RPL22L1, RPL23, RPL23A, RPL24, RPL27, RPL27A, RPL28, RPL29, RPL3, RPL30, RPL31, RPL34, RPL35, RPL35A, RPL36, RPL38, RPL4, RPL5, RPL6, RPL7, RPL7A, RPL7L1, RPL8, RPL9, RPLP2, RPN1, RPN2, RPP30, RPP38, RPRD2, RPS10, RPS11, RPS13, RPS14, RPS15, RPS15A, RPS16, RPS17, RPS18, RPS19, RPS2, RPS20, RPS23, RPS24, RPS25, RPS27L, RPS3, RPS3A, RPS4X, RPS5, RPS6, RPS7, RPS8, RPS9, RPSA, RPTOR, RRAS2, RRBP1, RRM1, RRM2, RRP12, RRP15, RRP1B, RRP36, RRS1, RSF1, RSL1D1, RTCA, RTCB, RTF2, RUNX1, RUVBL1, RUVBL2, S100A2, S100A7, S100A8, S100A9, SACK1H, SAE1, SAFB, SAFB2, SALL2, SAMM50, SAP130, SAP18, SART1, SART3, SBDS, SBF1, SBNO1, SCAF4, SCFD1, SCO2, SCRIB, SCYL1, SDC1, SDC4, SDF4, SDK1, SEC16A, SEC22B, SEC23A, SEC24B, SEC24C, SEC31A, SEC31B, SEH1L, SENP2, SENP3, SENP6, SEPTIN9, SERPINB12, SERPINB3, SERPINB4, SERPINB6, SERPINH1, SETD1A, SETD1B, SETX, SF3A3, SF3B1, SF3B2, SF3B3, SF3B6, SFPQ, SFXN1, SFXN3, SGF29, SGPL1, SH3BP4, SH3KBP1, SHCBP1, SHMT2, SHOC2, SIN3A, SIN3B, SIRT1, SKP1, SKP2, SLC16A1, SLC1A4, SLC1A5, SLC25A1, SLC25A11, SLC25A12, SLC25A13, SLC25A22, SLC25A26, SLC25A3, SLC25A5, SLC27A4, SLC2A1, SLC39A10, SLC3A2, SLIT2, SLTM, SLU7, SLX9, SMAD2, SMAD3, SMAD7, SMARCA1, SMARCA2, SMARCA4, SMARCA5, SMARCAD1, SMARCB1, SMARCC1, SMARCC2, SMARCD1, SMARCD2, SMARCE1, SMC1A, SMC2, SMC3, SMC4, SMCHD1, SMG8, SMTN, SMU1, SND1, SNIP1, SNRNP200, SNRNP40, SNRNP70, SNRPA, SNRPA1, SNRPC, SNRPD1, SNRPD2, SNRPD3, SNRPE, SNTB2, SNW1, SNX17, SNX27, SNX33, SON, SORD, SOX3, SOX4, SP1, SPDL1, SPEG, SPEN, SPOP, SPOUT1, SPR, SPTAN1, SPTBN1, SPTLC1, SPTLC2, SQOR, SQSTM1, SRBD1, SRCAP, SRM, SRP14, SRP54, SRP68, SRP9, SRPK1, SRPRB, SRRM2, SRRT, SRSF1, SRSF10, SRSF3, SRSF6, SRSF9, SSB, SSBP1, SSR1, SSR4, SSRP1, STARD13, STAT1, STAT3, STAU1, STEEP1, STK11, STK4, STOML2, STUB1, SUCLG1, SUCLG2, SUGP1, SUGP2, SUGT1, SULF2, SULT1A2, SUPT16H, SUPT20H, SUPT3H, SUPT7L, SUPV3L1, SUV39H1, SYNCRIP, TADA1, TADA2A, TADA2B, TADA3, TAF1, TAF10, TAF12, TAF1B, TAF1C, TAF2, TAF5L, TAF6L, TAF9, TAF9B, TANC1, TARDBP, TARS1, TARS3, TASOR, TBC1D4, TBCB, TBL3, TBP, TBPL1, TCERG1, TCF12, TCF20, TCF4, TCP1, TDG, TDP2, TEAD2, TERT, TET2, TEX10, TF, TFAM, TFAP2A, TFAP2C, TFB1M, TFDP1, TFDP3, TFIP11, TFRC, TGM1, TGM2, TGM3, THRAP3, THUMPD3, TIAM1, TIE1, TIMM44, TIMM50, TK1, TKT, TLE3, TLN1, TMEM161A, TMEM201, TMEM33, TMPO, TNIP2, TNS3, TOE1, TONSL, TOP1, TOP2A, TOP2B, TOR4A, TOX4, TP53, TP53BP1, TP53BP2, TP53RK, TP73, TPI1, TPM3, TPP1, TPR, TRA2B, TRAF2, TRIB1, TRIB3, TRIM21, TRIM24, TRIM25, TRIM28, TRIM32, TRIM33, TRIM55, TRIM6, TRIM63, TRIO, TRIP12, TRIP13, TRIP6, TRMT1L, TRPC4AP, TRRAP, TSC1, TSLIG3A, TSN, TSR1, TSSC4, TTC27, TTC5, TTF2, TUBA1A, TUBA4A, TUBB, TUBB2B, TUBB3, TUBB4B, TUBB6, TUBG1, TUBGCP2, TUBGCP3, TUFM, TUT4, TUT7, TXK, TXN, TXNDC9, TXNL1, U2AF2, U2SURP, UBA1, UBA2, UBE2I, UBE2L3, UBE2M, UBE2O, UBE3A, UBE3B, UBE3C, UBE4B, UBN1, UBR1, UBR2, UBR4, UBR5, UBTF, UBXN1, UBXN7, UFD1, UGDH, UNC45A, UNG, UPF1, UPF2, UQCRC1, UQCRC2, URB1, URB2, USP1, USP11, USP13, USP14, USP16, USP2, USP22, USP28, USP3, USP33, USP34, USP36, USP37, USP5, USP7, UTP14A, UTP15, UTP18, UTP20, UTP4, UTP6, UTRN, VARS1, VCL, VCP, VDAC2, VDR, VHL, VIM, VIRMA, VPS16, VPS26A, VPS33B, VPS35, VPS4A, VPS72, VTA1, WAPL, WARS1, WASHC4, WASHC5, WDFY3, WDR1, WDR11, WDR13, WDR3, WDR36, WDR43, WDR46, WDR47, WDR5, WDR59, WDR6, WDR70, WDR74, WDR75, WDR77, WDR82, WEE1, WEE2, WNK1, WRNIP1, WT1, WWP2, XAB2, XDH, XPC, XPO1, XPO5, XPOT, XRCC5, XRCC6, XRN1, XRN2, XYLT1, YAF2, YBX1, YBX3, YEATS2, YEATS4, YES1, YME1L1, YTHDF2, YWHAB, YWHAE, YWHAG, YWHAQ, YWHAZ, YY1, YY1AP1, ZBED5, ZBTB10, ZBTB17, ZBTB9, ZC2HC1A, ZC3H11A, ZC3H7A, ZC3HAV1, ZCCHC2, ZCCHC8, ZDBF2, ZFR, ZFYVE21, ZGPAT, ZHX3, ZMAT2, ZMYM1, ZMYM2, ZMYM3, ZNF121, ZNF148, ZNF185, ZNF217, ZNF281, ZNF318, ZNF326, ZNF384, ZNF451, ZNF507, ZNF512, ZNF638, ZNF687, ZNF703, ZNF746

Column: CTM2-15-e70437-s001.xlsx-Supplementary_Table_6-Overlap_proteins_in_the_protein_interactions_involving_MYC_and_PCDHGB7
Genes (212): ACLY, ACTG1, ACTN4, AHCY, ALDOA, ALYREF, ANP32B, ANXA1, ANXA2, ATAD3A, ATP5F1A, ATP5F1B, ATP5F1C, AZGP1, BAG2, BLMH, C1QBP, CAND1, CAP1, CAPZA1, CAPZB, CASP14, CCT2, CCT3, CCT4, CCT5, CCT6A, CCT7, CCT8, CFL1, CKAP4, CKB, CLTCL1, COPA, CORO1C, CSE1L, CTSD, DARS1, DCD, DDOST, DDX21, DDX39B, DDX41, DDX5, DHX9, DNAJA2, DSP, EEF1G, EIF2S1, EIF3D, EIF4A1, EIF4A3, FBL, FEN1, GART, GOT2, GPI, GRWD1, GSTP1, H1-2, HNRNPA1, HNRNPA2B1, HNRNPC, HNRNPD, HNRNPH1, HNRNPK, HNRNPM, HNRNPU, HSP90AA1, HSP90B1, HSPA4, HSPA5, HSPA8, HSPA9, HSPB1, HSPH1, IGF2BP1, ILF2, ILF3, IMPDH2, IPO5, JUP, KARS1, KHSRP, KPNB1, LMNA, LMNB1, LMNB2, LRPPRC, LRRC59, LTF, LYZ, MCM4, MIF, MSN, MTHFD1, MYC, MYH10, MYH9, NACA, NAP1L1, NDUFS1, NDUFS2, NME1, NOP2, P4HB, PA2G4, PAICS, PARP1, PCMT1, PCNA, PDIA3, PFN1, PGK1, PHB1, PHGDH, PIP, PKM, PKP1, PPIL3, PRDX1, PRDX2, PSMD2, PSMD3, PTBP1, RAB7A, RACK1, RAN, RANBP1, RPL11, RPL12, RPL13, RPL13A, RPL14, RPL15, RPL17, RPL18, RPL18A, RPL21, RPL24, RPL27, RPL28, RPL29, RPL3, RPL31, RPL34, RPL35A, RPL36, RPL38, RPL4, RPL5, RPL6, RPL7, RPL7A, RPL8, RPL9, RPLP2, RPN1, RPS11, RPS13, RPS14, RPS16, RPS17, RPS18, RPS19, RPS2, RPS20, RPS23, RPS24, RPS25, RPS3, RPS3A, RPS5, RPS6, RPS7, RPS8, RPS9, RPSA, RUVBL2, S100A7, S100A8, S100A9, SERPINB3, SERPINB4, SFPQ, SFXN1, SLC16A1, SLC25A3, SLC25A5, SLC3A2, SRP14, SRSF1, SRSF3, SSB, SYNCRIP, TCP1, TKT, TPI1, TPM3, TUBB, TUBB4B, TUFM, UBA1, VCP, XPO1, XRCC5, XRCC6, YBX1, YBX3, YWHAE, YWHAG, YWHAQ
